Source: Rummagene, which extracts columns of genes from supplementary tables. Genes are given as human symbols even where the study used another organism, and not in the table's order.

Genes (17): LAP3, S100A12, ESR1, TTR, S100A9, HEXB, BTG3, IL6, SEMA3G, SAA1, MIF, ERN1, TIMP1, TNFRSF11B, TNFSF13B, S100A8, IFNL1
Column: children-08-00646.nxml--Risk_Factor
Caption: been suggested and evaluated in JIA-associated uveitis, with some already used in clinical practice (**Table 2**)  Potential biomarkers in JIA-associated uveitisANAESRAnti-ocular antibodiesBAFFAPRILIL-6IL-29OPGLAPTTRS100A8/A9S100A12SEMA3GTIMP1HEXBERN1SAA1sCD14S100A8S100A9LAP3MIF

Paper: PMC8393258
